Paper: PMC11014349
Source: Rummagene, which extracts columns of genes from supplementary tables. Genes are given as human symbols even where the study used another organism, and not in the table's order.

Column: gkae141.nxml-Table_1-Target_gene; gkae141_supplemental_file.pdf-0-Target
Genes (5): MSN ATRX FN1 ZEB1 ZEB2
